Paper: PMC6883600
Source: Rummagene, which extracts columns of genes from supplementary tables. Genes are given as human symbols even where the study used another organism, and not in the table's order.

Column: Table_1.DOCX-0-Gene_symbol
Caption: set, 41 DEIGs were identified as showing significant correlation between gene expression and OS (**Supplementary Table 1**)  Click here for additional data file
Genes (41): BMP2 CCR4 CD3D CD3E CD3G CD40LG CLCF1 CXCL10 CXCL11 CXCL9 CXCR3 CXCR6 FGFR3 GDF15 GDF5 GLP1R HFE ICOS IL13RA2 IL22RA1 IL9 KLRC2 LIF MIA NGFR OSMR PDGFA PDGFD PGF PLAU PRLHR PTGER2 SAA1 TGFB2 TNFRSF11B TNFRSF12A TNFSF14 ULBP1 ULBP3 VAV3 VIPR2
